Paper: PMC12033964
Source: Rummagene, which extracts columns of genes from supplementary tables. Genes are given as human symbols even where the study used another organism, and not in the table's order.

Column: mmc2.csv--ensembl_gene_id
Genes (39): ACKR3 AGAP1 BTNL8 CD1A CD300C CD86 CYP4F22 DAAM2 DBN1 DRC1 EGR1 EPS8 ERV3-1 FAM131B FLT4 GGT5 GPR55 HECW2 HLA-DOA HLA-DQB1 HLA-DRB1 KLRB1 KLRC2 LDHD LRFN2 MMP17 MPZL3 MRAS MYO1E NOD2 PDZD4 PF4V1 PLEKHF1 S1PR1 SAPCD2 SYTL2 TDRD9 TMEM63C UAP1L1

Column: mmc2.csv--external_gene_name
Genes (40): ACKR3 AGAP1 BTNL8 CD1A CD300C CD86 CYP4F22 DAAM2 DBN1 DRC1 EGR1 EPS8 ERV3-1 FAM131B FLT4 GGT5 GPR55 HECW2 HLA-DOA HLA-DQB1 HLA-DRB1 KLRB1 KLRC2 LDHD LRFN2 MMP17 MPZL3 MRAS MYO1E NOD2 PDZD4 PF4V1 PLEKHF1 S1PR1 SAPCD2 SYTL2 TDRD9 TMEM63C UAP1L1 ZNF117

Column: mmc3.csv--ensembl_gene_id; mmc3.csv--external_gene_name
Genes (23): BBC3 BCL2L1 BSG FBXO7 FOS GDE1 GPX1 HBQ1 IMPA2 LYL1 MID1IP1 MPZL1 NCOA4 OAZ1 PPM1F RAB1B RHOB RMND5A SGK1 SIAH2 STRN4 TIMP1 TOLLIP
